Paper: PMC9200719
Source: Rummagene, which extracts columns of genes from supplementary tables. Genes are given as human symbols even where the study used another organism, and not in the table's order.

Column: 42003_2022_3530_MOESM7_ESM.xlsx-Sheet1-Unnamed_19; 42003_2022_3530_MOESM7_ESM.xlsx-Sheet1-Unnamed_20
Caption: and female PHTs (see “Methods” for details). In male PHTs, we found 213 and 1**4**  Supplementary Data 4
Genes (156): COL11A2, GFOD2, TGFBR3, RBM20, INSIG1, TMEM37, ARAP3, TTC7A, SH3PXD2B, CDC42BPB, ADGRL3, ADRB1, ASB7, TANK, SLC6A2, CRIP2, SORBS1, VXN, BICD2, LRP1, RCC1, BMP7, SNX29, KRT13, CSF1R, CDR2, ARRB1, SELPLG, GSN, SUSD3, FSCN1, NAV2, CNKSR3, HLF, WSB1, CRIP1, RFX8, HSD3B1, C1QTNF1, SHB, CHST3, SLX9, MDGA1, SLC35E4, RAPGEF1, ANO5, PKP4, DDIT4, PBX1, RRBP1, EPHB3, SLC7A4, TSKU, FBLN7, MBD3, LSM3, CIROZ, CREG2, MECR, TNS3, SLC7A10, TMEM17, KRT7, FGF1, PLEKHA7, HMBS, CEBPA, TNR, STMN1, KRT23, ZNF256, IFFO2, FBLN1, ABL1, WDR75, MLLT1, AMT, IL6ST, ODAD4, HNRNPUL1, ANKRD13A, LIPH, TLR3, BAIAP2L1, MTCL2, MFSD2A, RBM24, DYSF, EFHD1, PPP1R21, EVA1A, ARHGAP42, ZP3, CYTH2, ZNRF1, EPHB2, NRK, INHA, GATAD2A, DNAJB6, BLM, CLDN16, KCNK17, MTA1, PNKD, TBC1D10A, RPS29, AOPEP, CPA5, SCCPDH, DISC1, HPCAL1, PTGR3, TNFSF15, STPG1, OSBPL7, NENF, GSE1, MAP2K3, MMP17, VAC14, DCAF12, TGM2, BMP1, FHDC1, HS6ST1, TRMT44, GDA, ZC3HAV1L, SDC1, ZFP92, BIVM-ERCC5, ABCB9, PLCL2, RRAD, BLOC1S4, ANTXRL, KLF5, SLCO2B1, ZDHHC1, PPCDC, RAPGEF3, TXN2, LIPC, CRYBG1, AP2A2, TFDP1, TMEM143, KLF9, PRKAG2, MRPL19, SLC48A1, DUSP5, PCDH1, OLFML2A, NABP1

Column: 42003_2022_3530_MOESM6_ESM.xlsx-Sheet1-Unnamed_19; 42003_2022_3530_MOESM6_ESM.xlsx-Sheet1-Unnamed_20
Caption: for male and female PHTs (see “Methods” for details). In male PHTs, we found 21**3**  Supplementary Data 3
Genes (109): PCDH1, RRBP1, BMP1, MFSD2A, SDC1, BCAR1, MAP3K8, PNKD, ZNRF1, KRT23, HLF, HSD3B1, ZC3HAV1L, ABCB9, FBLN1, RCC1, MTCL2, TMEM143, SLC7A4, CYTH2, NAV2, CREG2, ARHGAP42, PTGR3, DDIT4, PLCL2, RELL1, KCNK17, RFX8, EMSY, LIPC, SLCO2B1, NRK, HS6ST1, COL11A2, PPARD, EEFSEC, TNS3, TRMT44, HNRNPUL1, MDGA1, DUSP5, TGM2, MBD3, LRP1, OSBPL7, SORBS1, NGLY1, SHB, BGN, TANK, ARHGAP45, MB, IL6ST, GFOD2, ANTXRL, CRIP1, GSE1, SLX9, TSKU, NENF, GLIS2, FABP3, CDC42BPB, PRKAG2, EFHD1, NET1, PLEKHA7, TMEM17, CRIP2, KRT13, MECR, ADGRL3, SNX29, SLC39A11, DAB2IP, BIVM-ERCC5, CPZ, HPCAL1, DYSF, GSN, BMP7, BLOC1S4, ZFP92, TFDP1, MRPL19, CEBPA, CPA5, SH3TC1, ANXA4, ANO5, SELPLG, TNR, ODAD4, INHA, ANKRD13A, LHX2, SLC6A2, SEC62, SLC46A3, CIROZ, VAC14, ZDHHC1, ARAP3, VXN, BLM, TLR3, AQP8, EPHB2

Column: 42003_2022_3530_MOESM8_ESM.xlsx-Sheet1-List_of_primers
Caption: transcriptome of both sexes, with 4710 differentially expressed genes (DEGs) in male PHTs and 3**5**  Supplementary Data 5
Genes (26): MDH1, ACSS2, OGDH, HK1, IDH1, PC, TGM2, ACLY, SAT1, UBE2D3, VAC14, SMS, INSIG1, HK2, SLC16A4, CS, ACTB, HSD3B1, SUCLG1, TBP, FH, ACO2, SLCO2B1, ZDHHC1, SDHB, ACSS1
